Paper: PMC10156175
Source: Rummagene, which extracts columns of genes from supplementary tables. Genes are given as human symbols even where the study used another organism, and not in the table's order.

Column: mmc2.xlsx-B-_CUL1_associated_Fbp-Unnamed_0; mmc2.xlsx-C_-_Fbp_CUL1_occupancy-Unnamed_0
Caption: the same parental cell line through anti-FLAG immunoprecipitation followed by mass spectrometry (Figure 7B; **Table S4**)  Table S4. Mass spectrometry data, related to Figures 7 and S7
Genes (47): BTRC, CAND1, CCNF, CUL1, FBH1, FBXL12, FBXL14, FBXL15, FBXL17, FBXL18, FBXL2, FBXL20, FBXL3, FBXL4, FBXL5, FBXL6, FBXL8, FBXO10, FBXO11, FBXO17, FBXO21, FBXO22, FBXO25, FBXO28, FBXO3, FBXO30, FBXO31, FBXO33, FBXO38, FBXO4, FBXO42, FBXO44, FBXO45, FBXO46, FBXO5, FBXO6, FBXO7, FBXO9, FBXW11, FBXW2, FBXW4, FBXW5, FBXW7, FBXW8, FBXW9, SKP1, SKP2
